Paper: PMC5381635
Gene lists read by software from the paper's tables and supplementary files (Rummagene). Names were converted to human gene symbols, whatever the organism studied; row order is not kept.

Column: evx002.nxml--Gene
Caption: data for 39 species in Amoebozoa that represent all major subclades (tables 1 and **2**)  Meiosis Genes Inventoried in Amoebozoa GenomesBouquet FormationSAD1Crossover RegulationDMC1HOP1HOP2MER3MND1MSH4MSH5RED1ZIP1DNA Damage Sensing/ResponseMEC1/ATRMRE11RAD17RAD23RAD24RAD50TEL1/ATMDouble-Strand Break FormationSPO11Double-Strand Break Repair (Nonhomologous End-Joining)KU70KU80LIG4/DNL1XRCC4/LIF1Double-Strand Break Repair and Meiotic DivisionsREC8Recombinational RepairBRCA2DNA2EXO1FEN1MLH1MLH3MMS4/EME1(s)MPH1/FANCM(a,m)MSH2MSH3MSH6MUS81PMS1RAD51RAD52RAD54RTEL1SGS1SLX1SMC5SMC6
Genes (31): SMC6 RAD52 HFM1 EXO1 SPO11 MND1 SLC39A1 DNA2 MSH6 MSH4 RTEL1 FEN1 PMS1 MSH3 DMC1 MUS81 PSMC3IP BRCA2 SMC5 ADARB1 RAD50 MSH2 XRCC6 RAD17 XRCC5 MLH1 MRE11 ATRX RAD51 MLH3 MSH5
